Paper: PMC9135341
Source: Rummagene, which extracts columns of genes from supplementary tables. Genes are given as human symbols even where the study used another organism, and not in the table's order.

Column: pcbi.1010011.s002.xlsx-Table_C_-_31_candidate_SNPs-Closest_Gene
Caption: used in our experiment can be found in the supporting files (Table A in **S1 Table**)  Table A. Cell type information. Table B. Creditable SNPs set. Table C. GWAS Candidate SNPs.(XLSX)  Click here for additional data file
Genes (26): FURIN, B3GAT1, BCL2L12, PCNX3, GIGYF2, TSNARE1, MAP3K11, TLE3, STAT6, BNIP3L, CPNE8, GRM3, DCN, ZNF536, FHIT, OPCML, CSMD1, NAB2, BCL11B, EPHX2, TOX, GPM6A, PAK6, RFT1, ASCL1, IMMP2L
